Source: Rummagene, which extracts columns of genes from supplementary tables. Genes are given as human symbols even where the study used another organism, and not in the table's order.

Genes (32): EPB41L2 ZNF423 CACNA1H GRIP1 CDC14C TNFSF8 RSPO1 IQGAP2 MGAT4C NAALADL2 SYNDIG1 TNS3 RABGEF1 ARID5B KLF3 PXDNL SEPTIN14 STK10 ACTN2 KDM5A VOPP1 DNAJC2 POM121L12 MYO16 PPP2R3B SEC61G TAC1 UBE3C ZNF713 LANCL2 COBL NUDCD3
Column: 12957_2024_Article_3463.nxml-Table_2-Variant_type_1

Genes (32): ATF6B TNS3 VOPP1 LANCL2 JMJD1C LIMCH1 ADGRL4 CNOT2 JARID2 LANCL1 KIF5B VWC2 RABGAP1L RARB KLF5 RGS20 SHB ASL OCA2 OR2L13 ZNF585B TPTE POLR2F PKIB TYW1B POM121L12 SEC61G ATP23 GRB10 SELENOT ITPRID1 ABCA13
Column: 12957_2024_Article_3463.nxml-Table_2-Unnamed_2

Genes (8): ERBB4 ATM RBM10 SMAD4 TERT HRAS HGF TP53
Column: 12957_2024_3463_MOESM3_ESM.docx-0-Gene_name

Paper: PMC11271172
